Source: Rummagene, which extracts columns of genes from supplementary tables. Genes are given as human symbols even where the study used another organism, and not in the table's order.

Genes (50): NKPD1, ZNF234, BCAM, CBLC, BIN1, ZNF296, ZNF235, ZNF155, APOC2, SNRPD2, PPP1R13L, NECTIN2, POLR1G, QPCTL, BCL3, APOE, CLPTM1, RELB, ZYX, DMWD, ZNF45, TAS2R60, KLC3, ZNF224, EPHA1, BLOC1S3, MS4A2, ERCC1, PVR, FOSB, FZD4, SLC15A3, VASP, ZNF285, TRAPPC6A, CEACAM19, ZNF221, CR1, MS4A6A, SLC39A13, ZNF180, ZNF223, APOC4, HLA-DQA2, SIX5, APOC1, GEMIN7, DMPK, TOMM40, CLU
Column: 13195_2020_611_MOESM3_ESM.xlsx-merged_annotated_gene_level-gene_name
Caption: we identified 126 significant associations (Supplementary Table S2) targeting 50 unique genes (Supplementary Table S**3**)  Additional file 3: Supplementary Table 3. Single-tissue S-PrediXcan results across 48 GTEx collapsed by gene

Genes (61): MS4A2, ZYX, RELB, SLC39A13, TRAPPC6A, ZNF235, QPCTL, PVR, ERCC1, PRRT1, NECTIN2, MYD88, APOE, POLR1G, SNRPD2, PTPRH, ZNF112, LY6G5C, BIN1, PPP1R13L, CLU, APOC2, APOC1, FZD4, BCL3, PPP1R37, BCAM, GJB3, EML2, NKPD1, BLOC1S3, SLC15A3, VASP, ZNF221, NUP160, FNBP4, CBLC, ZNF224, CELF1, KLC3, TOMM40, TAS2R60, NR1H3, ZNF155, SIX5, VPS54, FOSB, GEMIN7, ZNF284, ZNF45, MS4A6A, CR1, VWA7, APOC4, CLPTM1, PTK2B, DMWD, YDJC, KCNN4, CEACAM19, ZNF296
Column: 13195_2020_611_MOESM4_ESM.xlsx-tissuexcan_sig-gene
Caption: identified 73 gene-level S-MultiXcan associations after correction for multiple testing (Table 3, Supplementary Table S**4**)  Additional file 4: Supplementary Table 4. Significant S-TissueXcan results

Genes (63): GEMIN7, PPP1R13L, ZNF296, ZNF224, MYD88, ZNF112, ZNF221, NKPD1, APOC1, ZNF229, FZD4, CEACAM19, PTPRH, KLC3, SNRPD2, FOSB, APOC2, NECTIN2, CLU, SLC39A13, ZNF235, FNBP4, CELF1, VPS54, DMWD, SIX5, ZYX, PPP1R37, GJB3, TOMM40, ZNF45, BCAM, KCNN4, BCL3, YDJC, BIN1, PRRT1, PVR, MS4A2, NUP160, POLR1G, APOE, TAS2R60, CBLC, VWA7, BLOC1S3, ERCC1, NR1H3, MS4A6A, APOC4, PTK2B, VASP, ZNF284, EML2, LY6G5C, QPCTL, CLPTM1, CR1, RELB, TRAPPC6A, EXOC3L2, SLC15A3, ZNF155
Column: 13195_2020_611_MOESM4_ESM.xlsx-tissuexcan_sig-gene_name

Genes (102): EPHA1, BEST1, FAM111A, FZD4, GON7, SCGB1A1, ZNF284, TAF6L, GLYAT, POLR2D, CPSF7, CHRM1, TTC9C, PRPF19, GLYATL1B, TMEM216, SCGB1D2, TMEM132A, LRRC10B, WDR74, RAB3IL1, FADS3, MS4A3, ZNF221, PGA3, REEP6, CTAGE6, MS4A15, CHGA, MS4A14, PTK2B, ZYX, FADS2, MS4A4E, MS4A4A, ZFP91, MAP3K2, SLC15A3, B3GAT3, ASRGL1, SLC22A10, INCENP, RIN3, MYRF, CD6, VPS37C, SCGB2A1, ZBTB3, VWCE, UNC79, TAS2R60, PGA5, CLU, EEF1G, TMEM109, GANAB, SLC26A9, EML3, FAM111B, BSCL2, TPK1, FBLN5, MS4A7, SCGB2A2, MS4A6A, MS4A2, MS4A6E, MS4A1, PTGDR2, GRIK4, FTH1, FADS1, UQCC3, GLYATL1, MTA2, SLC22A9, CNTF, BIN1, SYT7, TMEM138, CR1, DDB1, CATSPERB, STX3, MS4A8, SLC24A4, GLYATL2, TMEM223, TUT1, SDHAF2, BTBD7, DGLUCY, DTX4, TC2N, TRIP11, TMEM179B, NDUFB1, CD5, CCDC86, ARHGAP45, PPP4R3A, LPXN
Column: 13195_2020_611_MOESM6_ESM.xlsx-focus_results-mol_name
Caption: posterior inclusion probability tended to have a higher S-PrediXcan Z score (Spearman correlation = 0.82**6**)  Additional file 6: Supplementary Table 6. Fine-mapping of causal gene sets (FOCUS) of Alzheimer’s disease GWAS summary statistics

Genes (10): BIN1, VASP, APOE, CLU, CR1, NECTIN2, APOC1, SIX5, BLOC1S3, APOC4
Column: 13195_2020_Article_611.nxml--Gene
Caption: gene-based associations (Supplementary Table S5). We compared these data with the meta-analysed results from **4**  Significant associations in the CMC dorsolateral prefrontal cortex and corresponding GTEx association statisticsGeneTOMM40ZNF222IRF2BP1EML2CR1CLPTM1TRAPC6AZNF45DMWDZNF223PVRAP2A2

Genes (11): TOMM40, PVR, ZNF223, DMWD, IRF2BP1, CLPTM1, AP2A2, CR1, ZNF222, ZNF45, EML2
Column: 13195_2020_Article_611.nxml--CMC_DLFPC

Paper: PMC7164172
